Paper: PMC12404459
Gene lists read by software from the paper's tables and supplementary files (Rummagene). Names were converted to human gene symbols, whatever the organism studied; row order is not kept.

Column: pbio.3003339.s007.xlsx-Sheet1-Unnamed_1
Genes (5): HHIP GRIA1 CDH13 OTUD4 NAV2
